Source: Rummagene, which extracts columns of genes from supplementary tables. Genes are given as human symbols even where the study used another organism, and not in the table's order.

Genes (26): AGL, ALG9, B4GALT7, BCAT2, BCKDK, CPT2, CTH, DBT, EARS2, GANAB, HS2ST1, L2HGDH, MMAA, NDUFA11, NDUFA13, NDUFA2, NDUFA8, NDUFS3, NSDHL, OSGEP, PEPD, PMPCA, PRKRA, SRD5A3, STEAP3, UQCR10
Column: main.nxml-Table_2-Gene

Genes (5): COL6A1, COL6A3, OAT, SPTAN1, TUBB3
Column: main.nxml-Table_4-Gene

Genes (33): ALCAM, ARHGDIB, BMPR1B, CCNF, CRHR1, DNAJA4, FCRLA, FLI1, FLNB, GPAM, GRIK2, GSTO2, ID4, ITGA6, MATN3, MYEF2, MYH10, MYH11, NEK7, PCGF5, PKDCC, PLA2G4C, RCAN1, RGN, SLC38A4, STAT4, STK38L, SVIP, TGOLN2, TMSB4X, TNFRSF10A, TRAF5, TRIM14
Column: mmc1.pdf-21-WISP1

Genes (32): AS3MT, CDK20, CHST11, CPNE7, ECM1, FHOD3, FLI1, FOXP1, FRMD5, GDNF, GFOD1, GPAM, HOXD8, HYI, MT-CO1, MYEF2, NREP, NXPE3, OXCT1, PCGF5, PLA2G4C, PLP2, PPP1R13L, PPP1R3B, PWP2, SMS, STK38L, SVIP, TIPE3, TMSB4X, TNFRSF10A, ZNF281
Column: mmc1.pdf-21-HOXD9

Genes (35): ACP6, AK3, ANP32E, AS3MT, B9D1, CCDC125, CD40, CDC50A, ECM1, EHD3, GCLM, HEBP2, HYI, IRF2BPL, KIFAP3, MLLT3, MT-CO1, MYADM, NTAN1, OGFOD3, OPTN, OSBPL1A, PAG1, PARD6G, PGM2, PLA2R1, PM20D2, PWP2, PYGL, PYROXD2, RALA, RNF32, RNMT, STRADB, TMEM65
Column: mmc1.pdf-22-OXCT1

Genes (37): ACAT2, AK3, BHMT2, BMPER, CCDC125, CD40, COL6A3, DHX58, DMGDH, EFNB1, EHD3, FBLN2, GSTM1, HEBP2, HEPH, HK2, IFI44, KREMEN1, LRIG3, ME1, MLLT3, MRPS6, ODAD2, OGFOD3, OSBPL1A, PARD6G, PLA2R1, PM20D2, PRDM1, PTPRG, PYGL, SKIDA1, STARD9, THRB, TRNP1, TSHZ1, ZNF667
Column: mmc1.pdf-22-ZADH2

Genes (40): ACAT2, ADCY4, ADRA2A, BMPER, CAMK1D, CDHR3, CDON, CIPC, COL6A6, CYGB, CYP46A1, DAPK1, EPHX1, FAM20A, HK2, HSD17B7, HUNK, IFI44, IL16, KCNJ2, LAMC2, LUM, LYNX1, MRPS6, OGFRL1, PLXNB3, RAB36, RASSF8, RCAN2, RHOU, SALL1, SAMD5, SBSN, SRPX2, TAFA2, TMEM35A, TNFRSF21, TP53I11, TRIM61, TRPV2
Column: mmc1.pdf-23-IQCK

Genes (38): ADAMTS5, ADCY4, C1QTNF1, CAMK1D, CCDC102B, CDHR3, CDON, COL24A1, COL6A6, CPZ, CYP46A1, GPRC5B, IL16, INHBB, JAK3, KCND1, KCNJ2, LIN7A, LRATD1, LUM, LYNX1, MAP2K6, OSBP2, PLPPR4, PRSS35, RAB36, RASSF8, RCAN2, RHOU, SEMA6A, SIPA1L2, SLC7A14, SPON2, TMEM35A, TNFRSF21, TP53I11, TRIM61, WNK3
Column: mmc1.pdf-23-STK26

Genes (5): APOC1, DCN, DUSP4, PPARG, PRXL2A
Column: mmc1.pdf-24-MLPH

Genes (15): ABCB4, APCDD1, DAPK1, DUSP4, MLPH, OAS2, PPARG, PRXL2A, RAB27B, SALL1, SAMD5, SELENOP, TAFA2, THBS4, TRPV2
Column: mmc1.pdf-24-DCN

Genes (42): DECR2, DGAT1, DHRS1, DHX40, DNAJC21, DNPEP, DSEL, EHHADH, EIF1AD, EIF4B, ENDOG, ENSA, ERLIN2, EXOC6B, EXOSC2, FRMD8, FUBP3, GAK, GALM, GALNT7, GEMIN5, GFM2, GGT5, GHDC, GMPR, GNL3, HCLS1, HDAC3, HDAC5, HEATR1, HEATR5A, HMGB3, HMSD, HNRNPL, ILKAP, INTS1, IRF2BP2, KIFBP, KPTN, KRR1, KRT1, RAMAC
Column: mmc1.pdf-45-DCN

Genes (42): ENSA, EXOSC2, FBXL18, FTH1, GALNT7, GANAB, GCC2, GFM2, GGT5, GIT2, GPHN, H1-1, H6PD, HECTD3, HMGB2, HNRNPL, HS2ST1, HTATSF1, IGLL1, ILKAP, INTS1, IRF2BP2, ITM2B, JAM3, KIAA1217, KIF1B, LMAN2, LSAMP, MAB21L1, MAN1A2, MED24, MEIS1, MGLL, MGST1, MMAA, MROH1, MRPS16, MYO1D, NDUFA11, NDUFA13, NDUFA2, NDUFA8
Column: mmc1.pdf-45-ENPP2

Genes (42): L2HGDH, LMOD1, LPIN1, LRRC14, LSM7, MAP3K4, MBD2, MEIS1, MGLL, MIA3, MLEC, MLXIPL, MMGT1, MOXD1, MRPL17, MUC6, N4BP1, NAALADL2, NDUFA8, NDUFB1, NFKBIA, NHSL1, NOLC1, NOMO2, NPR2, NUDT16, OSGEP, OSM, PAM, PDS5A, PDZD8, PFDN1, PHLDA2, PHYHD1, PIGG, PLA2G4A, PPP1R11, PPP1R12C, PRKRA, PRPF39, PSMB10, PSMB7
Column: mmc1.pdf-46-KRT2

Genes (42): NDUFS3, NOMO2, NSDHL, OSM, PAFAH1B3, PAM, PEPD, PGM5, PIGG, PIGU, PLA2G4A, PLEKHF1, PMPCA, PNMA1, POGZ, PPP1R12C, PPP1R15A, PRPF38B, PSMB7, PSMG3, PYGL, RAB27B, RALGPS2, ROR1, RTN3, SCCPDH, SELENOO, SH3PXD2B, SLC16A1, SLC16A7, SLC2A6, SLC35F6, SLC39A7, SLC41A3, SLC7A14, SLIT2, SNF8, SPATA18, SRD5A3, SRRT, ST3GAL1, STARD13
Column: mmc1.pdf-46-NDUFB5

Genes (42): CAVIN2, PTPRH, QPCTL, RALGPS2, RBBP4, RBBP9, REPS1, RGS10, RINT1, RIOK3, RNF123, ROR1, RRAGC, SEMA3C, SERPINB2, SGCE, SH3PXD2B, SLC16A1, SLC22A4, SLC2A10, SLC2A6, SLC35B1, SLC39A11, SLC39A7, SLC41A3, SLC46A3, SMPDL3A, SNF8, SPECC1L, SPTBN1, SRGAP1, ST3GAL1, STARD13, STEAP3, STEAP4, SUPT4H1, SV2A, SYT11, THOC2, THTPA, TMEM222, TMEM87A
Column: mmc1.pdf-47-PSME4

Genes (21): PTGR3, STEAP4, SVEP1, TBCK, TGM2, THTPA, TIMM23B, TM9SF1, TMEM222, TP53BP2, TRAPPC12, TRIM47, TRIP4, TSPAN4, TTC7A, UBE2D1, UBR2, USP4, USP47, ZKSCAN5, ZRANB2
Column: mmc1.pdf-47-STEAP3

Genes (16): DNAAF10, PTGR3, TRAPPC2, TRIP4, TRMT2A, TSPAN4, TUBB2A, UBASH3B, UBE2D1, UBR2, UQCR10, USP4, VKORC1, VPS29, VPS37A, ZKSCAN5
Column: mmc1.pdf-48-TRAPPC12

Genes (5): ARMCX1, CAPN5, CMPK1, COL5A1, COL6A1
Column: mmc1.pdf-49-ALDOA

Paper: PMC10794925
